Gene lists read by software from the paper's tables and supplementary files (Rummagene). Names were converted to human gene symbols, whatever the organism studied; row order is not kept.

Genes (25): ATF7, CUX1, FOS, GSX2, HMBOX1, HOXA5, HOXB3, ISL2, JDP2, JUN, MAFF, MEF2A, MEF2B, MEF2C, MEF2D, MIXL1, NKX3-1, POU2F1, POU2F2, POU3F1, POU4F1, POU6F1, SOX4, ZBTB18, ZNF24
Column: 41467_2020_20849_MOESM6_ESM.xlsx-Table_S3-Unnamed_3
Caption: As the germinal center reaction is known to be mediated by specific transcription factors (TFs)4**3**  Supplementary Data 3

Genes (88): AICDA, APAF1, ARHGDIB, ASPH, BASP1, BCAT1, BMPR1A, BPTF, C21orf91, CACYBP, CADPS, CCDC171, CCDC18, CCT8, CDKN3, CFAP20DC, CHN2, CMPK2, CNTLN, COMMD10, CRACD, CYP39A1, DARS2, DIAPH3, EFNB2, ENPP3, FAM184A, FAT3, FBXO30, FGD6, FNDC1, FRY, GINS3, GPR52, GPSM2, GRAMD1B, HELLS, HMHB1, IRAG2, KCNMB4, KCNQ5, MAP3K20, MAP3K7CL, MAPK10, MED12L, METAP2, MMS22L, MRPL39, MTF2, MYO3B, MYO9A, NDUFA12, PDE8B, PID1, PIGN, PRDX6, PRIM2, PRKCH, PRRG4, QTMAN, RABGAP1L, RAPGEF5, RCSD1, RFC3, RGS8, RSAD2, SFXN1, SGCB, SKAP2, SLC25A27, SMPDL3A, SORL1, SPAG16, SPC25, STK39, SUGCT, TBC1D4, TIAM2, TMPO, TNFSF11, TRIM9, TRIP13, TTK, VEZT, WASF3, ZBTB44, ZNF732, ZRANB3
Column: 41467_2020_20849_MOESM7_ESM.xlsx-Table_S4-Unnamed_2
Caption: As the germinal center reaction is known to be mediated by specific transcription factors (TFs)**4**  Supplementary Data 4

Genes (8): ABCA5, ABCA9, ARHGAP44, HACD1, IMMP2L, KSR2, SELP, TLE4
Column: 41467_2020_20849_MOESM10_ESM.xlsx-Table_S7-Unnamed_2
Caption: = 0.0038 and harbored nine genes with increased expression (Fig. 6b and Supplementary Data **7**)  Supplementary Data 7

Genes (10): ANKRD33B, AREG, C12orf75, CSGALNACT1, DAP, EBF1, EPB41L2, ITGA4, SLC4A7, TRIO
Column: 41467_2020_20849_MOESM9_ESM.xlsx-Table_S6-Unnamed_2
Caption: 48 inactivated and activated, respectively and only 3 MCL-specific compartment changes (Fig. 5c, Fig. **6**)  Supplementary Data 6

Genes (16): BHLHE40, MAX, MEF2A, MEF2C, NFATC3, NR4A1, RELB, REST, TCF3, TCF4, TFEB, TFEC, TP53, USF2, ZEB1, ZNF143
Column: 41467_2020_20849_MOESM11_ESM.xlsx-Table_S8-Unnamed_3
Caption: Our analysis also detected 4**8**  Supplementary Data 8

Paper: PMC7844026
